Gene lists read by software from the paper's tables and supplementary files (Rummagene). Names were converted to human gene symbols, whatever the organism studied; row order is not kept.

Genes (68): ACACA AGXT AHCY AKT1 AKT2 BIRC3 CCL2 CCL22 CCR6 CXCL10 CXCL13 CXCL8 DKK1 DNMT1 DNMT3A DNMT3B DOT1L EGF EZH2 FCER2 FOXP3 GRN HDAC1 HDAC4 HDAC6 IFNG IL10 IL17A IL1B IL6 JAK1 JAK3 KDM2A KDM2B KDM4D KDM6B MAP2K3 MARCKS MMP1 MMP2 MMP3 MMP9 MRC1 NFKB1 NLRC5 NOS2 NR1D1 PDK1 PIK3CA PIK3R2 PRKAA1 RIOX1 RORC RUNX1 SFRP2 SIRT1 SMAD7 STAT3 TLR4 TNF TNFSF11 TP53 TRAF2 TRAF6 UBE2N USP5 VEGFA XIAP
Column: fimmu-13-859400.nxml--Formal_symbols
Caption: repeatable in Grand (https://grand.networkmedicine.org/). A glossary of genes and form symbols is shown in **Table 2**  The glossary of all genes and formal symbols is mentioned in this paperDNMT1DNMT3ADNMT3BSFRP2TP53RORCHDAC1IL-6IL-17CCR6IL1BTNFVEGFAEGFC-JunAGXTRLP3AHCYNFKB1PGE2TNFSF11PDK1AKT1TRAF6UBE2NHDAC6IL-12IL-10MMP2MMP9PIK3CAMMP1MMP3CCL2CXCL8CXCL10NR1D1AKT2DKK1MAP2K3STAT3JAK3CXCL13TLR4FOXP3JAK1IL-23RMARCKSXIAPNotch1NLRC5MEG3SMAD7EZH2IL-8TRAF2BIRC3GRNHDAC4GAS5IFNGPIK3R2KDM6BUSP5RUNX1KDM2BRIOX1KDM4DKDM2ADOT1LSIRT1NOS2CCL22FCER2MRC1PRKAA1ACACA

Paper: PMC8989414
